Source: Rummagene, which extracts columns of genes from supplementary tables. Genes are given as human symbols even where the study used another organism, and not in the table's order.

Genes (1154): PRRC2B, GKN1, FYN, CDHR2, ZNF423, CNTNAP2, CDH16, PIK3CG, MBD6, LRFN2, PNN, ATP13A5, RNF31, TOX3, HIVEP1, ERBB2, SCAF11, ADGRL2, ZNF81, ID1, MED27, GPR171, KCNS2, KRABD3, LRIF1, ABI3BP, ERMN, HMGCS2, MUC16, AKAP13, ZNF17, DCAF12, ASCC3, CYP1A1, FANCM, ANKFN1, ANO8, HEY2, MYH2, HMGCL, HMCN1, RFC2, STARD13, FLG, OR51B5, SCLY, CAMKMT, PCDHGA9, HERC1, SHPRH, PLK4, ABHD17C, PLCH1, MAD1L1, CADPS, HTR1D, CNBD2, GPAT2, KIF13A, RSAD2, TRPA1, HFM1, SYCP2L, NCKAP5L, NRXN1, CCER1, OR8I2, KCNA4, ACSM2A, L3MBTL3, TMEM120B, LCT, IRF2BP1, HOXD10, TLR2, FCAMR, PCDHA13, SLCO6A1, ZNF570, SENP7, SMARCD2, AGBL1, GPR158, GRIA2, DSPP, MYT1, SOX13, SLC38A10, TEX13A, RPL4, ITGB3, CLSTN2, DEFB118, PREX1, PEG3, RAB3GAP1, MYO3A, LIG3, SLCO4C1, UAP1, GRM1, C2orf78, ADGRA2, KCNT2, TONSL, GABRR1, RBP3, MLYCD, SLC1A4, GCNT3, ARHGEF15, SUN3, KIT, FAM47C, ATIC, EPN1, DNASE2B, SPATA13, PHAF1, SEC16B, MICAL3, MTA1, NBAS, PWP2, SLC5A5, TAS2R30, PEX1, CIPC, ADAM20, CRHBP, OR6Y1, WDFY2, MACF1, VAV1, OR51Q1, ANKRD24, AHCYL1, FAM78B, NDUFA1, HPS3, KHDRBS3, ACSM2B, ZNF69, DNAH8, PPP1R16B, COBL, APAF1, CFAP44, IQCB1, FAM171A1, TMEM171, EGLN2, LRRC40, DLX5, HAPLN4, DCAF8, ANO2, CRAT, IMPG1, MYH10, HABP2, PCDH8, PCDHGA8, PNLIPRP2, GLG1, PELI1, SMARCA4, INSYN1, SPTB, FLRT2, RNF103, PIK3R1, TM6SF1, SLC4A4, CHD6, SLC12A1, SLC27A6, MUC19, GRPR, PCDHA1, DGKH, TRIOBP, ANK2, DACH2, ZNF718, SLC25A12, ROCK2, ACTA2, ARHGAP42, GMCL1, S1PR5, LIM2, CLEC12B, USP42, ARHGEF26, ZNF208, B9D1, CPEB1, TAF4B, FASTKD1, ZDHHC13, IPO13, TM4SF4, ZNF154, ASXL1, RNF144B, HSPG2, PCCA, PRDM13, CENPA, MYH14, CYP2E1, PPM1A, NHSL1, MTSS2, PRLR, CACTIN, NGFR, KLHDC7B, RYR1, RBM12B, KCNIP3, DPF2, NAT2, TMEM147, EP300, PLEC, SLC27A5, CDK13, LRRIQ1, EPRS1, TUT1, ZNF229, SLC60A2, SIAE, TSLIG3A, CEACAM21, ARMH4, PDGFC, DIDO1, OR5J2, PHACTR3, TTC28, PTPRN, SH3BP4, STOX2, ZNF98, ADAMTSL1, UBA7, ZNF582, CATSPERB, HLA-E, GOLGA2, SERPINA4, HSPH1, FAM228A, INPP5D, MTNR1B, CAMK2B, SERPINA9, OR2AK2, ZNF721, FOXC2, SOX6, HECTD3, KIAA0586, ARHGAP32, VN1R1, MS4A4A, MAP2K2, HRAS, ZNF772, HIRA, TMEM116, GLIS3, NUP210L, MAPK15, COPS7B, CNOT1, ZNF395, STIM2, ZC3H13, MEGF8, NID1, BRSK2, CACNB3, KRTAP21-2, MAP2, PPAN, UGT3A1, ZNF445, CP, PRDM9, ZNF614, ZNF558, TAAR9, ADAM11, COL4A5, TKTL1, DUSP22, TBCC, ATRNL1, TP73, NLRP4, CFAP126, CPSF3, TIAM2, ZBTB4, GATM, HLA-DQB1, PDIA5, CLIC5, CAMKK2, IGSF3, EBF2, TASOR2, ABO, FCRL5, CHD1L, ATN1, SARM1, CDR2L, ZNF607, GJA3, PTPRH, GPHN, CKAP2L, MDFIC, NAALADL2, GABRG1, IGFN1, MROH2B, DDAH1, FANCI, PIK3CA, MMP15, LSS, CD96, NRBP1, P2RY10, ANKRD7, RARG, OR10A2, ZNF345, ADAM12, CLMN, DTNA, KIF4B, SMYD5, UBQLN3, PRRC2A, ZPBP2, BCAN, FAM47A, ATP6V0A1, SRPK3, L1CAM, GRAMD1A, GARIN5A, PBRM1, GOLGB1, CACNA1B, PDHA2, CLUH, MSH3, COL11A2, ARG1, TMX4, METTL22, SVIL, KDM5D, AHDC1, SUZ12, XRCC3, CDH23, KRTAP9-7, CUX1, ALPI, DNAJA4, MIOX, RNF213, SH3BP5L, SAGE1, DNAH14, ODR4, OR56A4, NLRX1, NUGGC, PALM2AKAP2, SGO2, DGKA, FCRL1, MAGEB3, SLC44A4, DLX2, KRTAP12-4, ZNF438, SMO, ZNF517, ACACA, DELE1, WDR45B, ANKRD26, ADGRV1, GAP43, PDZRN4, ABCC9, NUDT12, CDC50A, KIF24, CENPE, CYP2A13, SNTB2, RAB6B, HECW2, STK26, TAS1R3, FHIP1B, TMEM132C, MUC4, JAK1, ZNF814, PAK5, MLXIP, NBPF1, HTRA1, MAP1B, ZAR1L, PCDHAC2, DNAH11, INTS1, ZNF521, CFHR1, KCNH7, NCOR2, SCN9A, ELOA2, AKAP6, SLC9A1, TMPRSS11F, FER1L6, LLGL2, DGKI, ART1, ZDHHC1, KLHL30, LRP1B, GAD1, ODAD1, MRPL38, RSL1D1, TAFA5, OR8S1, KIF2B, KCNH1, IQGAP2, SLC26A8, CPA6, TCN1, B4GALNT3, BMS1, ABCC8, MAP2K1, SLC30A6, LPIN2, SLCO5A1, NAGLU, TAOK1, DZANK1, CABP5, PLD5, CDCP2, ZNF730, KIAA1549L, SURF6, PCNX2, SCAF1, ADAMTS18, PFKP, TAF1L, DOCK9, PCDH15, NEK9, SIRPG, CD93, TEX29, PROKR1, TMOD2, NBPF15, SMIM17, HACL1, LCOR, UMOD, SERPINA10, SNX11, PIWIL1, EVC2, GPR162, NF1, GLCCI1, PHKA2, ADAMTS5, SCLT1, PCDHB6, TACC2, CAP2, ROCK1, OR56A5, SPHKAP, CADM3, KLHL25, GLDC, ATP10A, NLRP13, CCNI, TREH, SLC12A3, UBE2G1, CFHR4, KRTAP10-5, HYDIN, KRTAP4-11, SPTBN4, NRCAM, DUOXA2, SP100, PRR32, SIN3B, UNC5C, USP16, PDE4DIP, OR11G2, NAALADL1, CUBN, SPTLC1, RYR2, RP1L1, PSTK, EIF3L, PLXNA3, PCDHB14, RFC1, SHANK3, HTR3A, PIGT, IQSEC2, CSMD2, CCHCR1, MYH1, PRPH2, ZNF547, FAM227A, DGKE, RIF1, PER3, OPN5, OR51B6, RAD21, CAPN10, DHX29, CFAP91, PPIG, VCAM1, CUL3, TSNAXIP1, THOC6, IAH1, MED13L, RUNDC3A, FCRLB, PHTF1, SUCO, UNC13C, NAALAD2, STMN2, SLC6A17, TNIP1, CDK12, NTN4, ARL15, GLRA1, VPS13D, CPD, ERBIN, ATM, PARD3B, CNNM1, ZNF85, CELSR1, RGL3, TLR5, TRHDE, SMR3A, BAG5, SYT3, FRYL, TMEM62, RFX3, MZF1, AGTPBP1, RBM39, DOCK7, PLCB2, TRPM1, ANKZF1, C8B, ZEB2, FOXP2, PLEK, PGR, ITGB4, SBK3, BCLAF3, CCDC102B, RNF167, DGCR8, NID2, WNK4, PIGV, CEP128, GAS2L2, TPRX1, MET, PRKAG2, B3GNT8, TATDN1, TAAR8, GIMAP1, NSD2, ZNF821, PPFIBP1, BSG, THAP2, KYAT3, TMEM106A, ZNF443, ZNF883, ALDH5A1, TGFB1, SLC34A3, ZNF507, BCAT1, PPARGC1A, TRPC5, TG, ZGRF1, TEC, LAMA5, CYP3A4, TRIM9, HDAC9, SYT15, ZNF646, ANO3, AFTPH, CNTN5, MEFV, UNC45B, QRICH2, TXNDC5, SMAD7, ADNP2, RSPO2, HS3ST5, ITPR1, MACROD2, ZKSCAN5, TAP2, YY1AP1, CIMAP2, PDE1C, ARAF, GRIK2, ZSCAN29, RGS22, KIF7, OR52N5, IGSF21, SULT6B1, TESMIN, TAS1R2, CDH8, CHD8, C8A, CNBD1, IZUMO1R, MINAR1, PDE10A, OR6C2, SPATA31E1, HEPH, DUSP4, ROBO2, TENM3, RNH1, MMP27, OR4D9, DSCAM, OR13J1, RBMX2, UBR1, GK2, BMP4, F5, PLCL2, OR51T1, TXNDC8, FBXO3, RASGEF1C, BPI, MADCAM1, EYS, NRK, JMJD6, PKHD1L1, RELN, AGBL5, NCKAP5, ODAD2, ATR, ASTN1, MRM1, SIRAL1, FANCD2, CDYL2, TERB2, CYP2C19, NECTIN3, MUC17, ATP6V1B1, TLR4, MYH15, SLC5A2, ELF3, AKR1C1, ARHGEF1, SMR3B, CNGA3, NLRP12, ATF6, PALD1, PTH2, NT5C, ZDHHC8, KLRC1, PTCHD3, HK2, PMFBP1, CASKIN1, COPA, GDF2, CPSF1, PRKCZ, VMO1, DMD, CELF1, ZFHX4, EBF4, OR4C6, COL4A4, TMEM177, GABRA1, LRRK2, RPH3A, FILIP1, CASZ1, PHIP, PRDM4, MICAL2, PIK3C2G, PCNX1, SNRNP70, BEX2, MAD2L1BP, INTS12, NDNF, KCNN3, GABRG2, COA5, MYH7, FAT3, MOCS3, FAAP100, MITD1, FSIP2, ACSBG2, C8orf33, LILRB1, TBC1D8B, METTL24, MMP16, TRAPPC12, USP31, NUP188, PKD1L2, TJAP1, SIGLEC1, CHST8, DRC1, PTGIR, LRRTM3, NOTCH2, CFH, FCRL3, PLEKHG4, ASCC2, TRPM5, DNAH5, SLC9D1, DCAF17, MYO1B, EP400, SDK1, GHITM, METTL13, XIRP2, SATB1, SLC4A10, GPN1, TRPC4, TSGA10IP, IFI44L, IFT172, UGT1A1, ZNF35, SMPD3, PLA2G4A, TFEC, ZNF469, SNAP25, ARHGAP31, TMEM143, PSMA8, MDGA2, ZZEF1, POTEJ, SYNE1, PEX16, C11orf86, DIRAS3, JMJD1C, ZNF572, TGM4, WFDC8, BLTP1, SREBF1, LHFPL3, PWWP2A, KCNJ3, ASXL3, BRINP3, ARSD, NLGN1, LPAR2, TRAT1, CRY1, TRIM11, ARMC9, TRPM4, CCDC88B, HSPA8, EFNA3, FLNA, KMT2B, CYTH3, FIRRM, ZNF503, COL11A1, PELI2, LRRC75B, ZFHX3, HTR1E, ARL13B, FAT4, NME8, REV3L, SGCZ, BPHL, DOCK4, PRMT2IP, ZFYVE1, ABCA9, REPIN1, OR6C1, LMOD2, MAF, KIF5A, DNAH3, PARP14, CTC1, ADAMTSL4, MED26, SKIC2, RAPGEF2, AGGF1, TECPR1, FBN3, DDB1, MEIS2, ATF7IP2, CXCR2, ATG9B, CADM2, LITAF, FSCB, PLPPR3, ARRDC3, HDAC8, RRP12, WNT10B, TRIM10, GBF1, TTN, BCKDHA, EFCAB5, TUBB2B, EIF3F, HRNR, CCDC136, KRTAP24-1, TRIM16, CDH7, PWWP3B, ZNF106, BCORL1, NEK11, ZNF589, TBC1D32, RANBP6, GPR75, ACOX3, PPP4R1, OPHN1, OR6F1, ZFP57, RGS4, CCDC166, HSD11B1L, CHST4, NFKBIE, GP2, FGD5, KPRP, TOGARAM1, GTF2E2, PLIN1, LRRC70, LRRC4C, FOXK2, PRKG1, GCKR, POGLUT3, TDRD9, PIK3AP1, NPR2, FLG2, DPH6, LUZP1, CFAP46, NEU4, MLC1, BRWD3, CRPPA, UNC79, ZNF14, USP9X, NPFFR2, YEATS2, TTC8, IQCN, FBXL15, PCDHA6, STK38L, OTOGL, TRPV3, SRCAP, MOS, APOBEC3F, ZPR1, PTPN6, SRCIN1, PDE3A, CTTNBP2, FMN2, OR5D13, CCR5, CCDC8, SCRIB, ZNF215, ITGA1, MYO5B, ULK2, TPO, NSUN7, PARP1, NRBP2, OR51A7, ZNF608, DTWD2, OR7C1, GBA1, CNDP2, RWDD1, NRAP, GTSF1L, CREBBP, SEMA6A, ZNF536, PEAR1, ZNF878, ST6GAL2, FAT1, IL20, KIAA1549, SIGIRR, KCTD3, COL2A1, SPACA3, SCN2A, CWF19L2, DNTTIP2, TMPRSS15, KCNJ5, COL5A2, FGF12, DOCK2, FDXR, KIF26A, MON2, ADRB3, TBC1D8, OR2T34, SLC6A15, CNTNAP5, KHSRP, DDX23, CD300E, F2, EWSR1, COL19A1, BABAM2, INPP4B, ADAM29, MIER1, PCDHB4, SYNGAP1, DUSP12, SNX9, RHPN2, PDE3B, ANKS1A, CACNA2D4, LTF, MAP7, EID3, ATP11B, SETD3, ZNF844, WASHC5, GABRE, LONRF2, PCDH17, CHI3L2, MEX3A, ABCC6, MPP2, JAK2, HPSE, CLIC6, CCDC141, PAPOLG, TDRP, CDC42EP3, PRAMEF7, MAPK9, VPS16, CACNA1E, PLCXD3, INMT, COL6A3, SAFB, MTMR12, MARVELD3, MED1, TXNDC11, TANC1, TNNT1, OBSCN, DYNC2H1, MYO16, SLC5A7, PCDHB2, PABIR2, SALL1, DACT1, DENND5A, GTSE1, MEP1A, CATSPERT, PIGS, JCAD, RRAGA, ZNF710, SLITRK4, CYP2W1, TM4SF5, SYCE1, RTEL1, EIF3A, WAPL, DYNC1H1, MAST4, ROS1, CXCR6, KRT83, CBY2, MCPH1, PCDHB3, LATS2, ZSCAN1, NOTCH1, CNKSR2, NOC4L, MYBL2, NPR1, PPP1R15B, CD19, DOK1, NDST4, MUCL3, ZNF544, CDH20, DARS2, CSMD1, ODF2, ARHGEF18, ZC3H11D, EPHA7, SLC46A1, TNS1, MAN1B1, ZNF181, NYAP1, ZC3H3, SNAI2, RAG1, RAB11FIP2, GALNT18, PGS1, LMLN, IRAG1, ZNF280C, KMT2D, PCLO
Column: 41467_2017_1178_MOESM4_ESM.xlsx-Somatic_mutations-Gene
Caption: We detected a median of **1**  Supplementary Data 1

Genes (27): NCOR1, FAT1, RANBP2, MN1, PALB2, TRIP11, FGFR1, MYH9, PIK3CA, NCOA2, CNOT3, NOTCH1, MAML2, SETD2, KMT2C, MET, BRCA1, ARHGEF12, LIFR, FAT4, NCOA1, ATR, COL2A1, HSP90AA1, FGFR2, ATM, PCM1
Column: 41467_2017_1178_MOESM5_ESM.xlsx-Mutations_cohort_2-Gene
Caption: Q61R and PIK3CA K111E in one case (Fig. 1, and Supplementary Data 1 and **2**)  Supplementary Data 2

Paper: PMC5662567
